Paper: PMC5725140
Source: Rummagene, which extracts columns of genes from supplementary tables. Genes are given as human symbols even where the study used another organism, and not in the table's order.

Column: oncotarget-08-99913-s002.xlsx-Screening_Data-Gene_Symbol
Caption: genes for shRNA-mediated depletion in the fibroblast component of the fibroblast:cancer 3D model system (**Supplementary Table 1**)
Genes (427): CDH11 ADAMTS2 COL5A2 SRPK1 ADAM12 JPT1 MUC17 PTPN12 ITPRID2 ARSI RC3H1 ENY2 ANKRD35 CEP170 ERGIC2 ISLR CDC73 MEIS3 TNS1 RBBP4 FBLN1 SCHIP1 EVC2 MAP4K3 PRRX2 SUCO CALHM5 SACM1L FEZ1 N4BP2 ATP5PF LTA4H COL18A1 OAZ2 MFAP4 HK1 MEX3B MRPS10 SALL2 HTRA3 POGZ FNIP1 TCF12 APP FGFBP3 GNAQ ZNF148 MCC FLRT2 ITGB1 MED13L DKK3 PICALM CSNK1A1 PLXNC1 OGA TM9SF3 ITGA11 SGCE ACBD5 NAA38 NFAM1 VIM BMERB1 PPP4R3B TIE1 LITAF RBM12B MEF2C LRRFIP1 YAF2 SFRP4 IGFBP6 PIGP APAF1 DYRK1A GCAT COL14A1 SNX2 USP32 FNDC4 PCYOX1 ESF1 CREB3L2 TMCO1 EID1 BPTF ZC3H11A CHMP2B OSBPL8 CDH5 DAZAP2 ANGPT1 ZNF281 GDI2 FLI1 XPO1 TSPAN4 P4HA3 EMP3 NFE2L2 APPBP2 MANEA AEBP1 C1orf174 ITGA5 ATP6V1A PRKD3 THY1 BTBD1 MLLT11 GPR68 SPART C14orf132 FZD1 PDGFC TOPORS LIX1L ARMCX1 CXXC5 RLBP1 VTA1 EML1 IGFBP1 PPP1R2 COPZ1 ZBTB41 SLMAP CD34 PRICKLE1 SNAP23 MYO1F HMOX2 JAM3 PKD2 MPDZ EDEM3 PIK3C2A H3-3B LRRC32 METRN ARHGAP18 ACP5 ISG15 STAU2 VPS35 SLC24A3 SLC8A1 IL1RAP NPTN STRN3 PEBP1 GUCY1A1 ZNF638 WAC SLA POLR2H PHC3 IARS2 ZC3H15 PPP1R12A ZEB2 DGCR6 EBF1 TNNT1 CEP350 MEF2A DACT3 WNT2 RAPGEF2 TNC TXNRD1 ATF6 ITGAM TIMP3 CDT1 MBNL1 SLC30A1 TFPI CDC42BPA MCL1 MAPT TKT STEAP2 FBXO30 SLC22A17 KCNK13 CYB5A COL8A1 G3BP2 ITGB7 QKI CCDC80 RUVBL2 GNAI2 CYGB YWHAZ AKT3 TMED10 IL1R1 ACTR10 WNT5A TOR1AIP2 TGFB3 UBE2D2 TAGLN CAB39 VCP CBR3 RGS19 NRP2 MAFB RAB7A CBX1 TMEM47 LCOR EXOSC4 THYN1 CTSK SPCS3 ITGB4 RCN2 PTGIR GPNMB FBXL3 THBS2 RNF141 TMEM106C UMPS CANX MIER1 ETS1 EIF4B ITGB1BP1 PLPP7 DAAM2 ARHGEF17 PRKAR1A TBC1D19 RNF20 ANAPC13 CAVIN1 CALM2 LUM MCM4 CREG1 ABHD5 SCN1B PSMD2 PTP4A1 GFPT2 SUMO2 CDKN1A ARAF ITGAV SCARB2 MRPS22 PMP22 ASNSD1 SLC39A6 ST6GALNAC5 PLXDC1 DYNC1I2 ACSL3 IDH1 MAN1A2 PSMA6 LOXL3 XRCC5 CDK4 UBE2W HIC1 USP7 ADGRA2 ZNF521 ACOT9 GOLT1B TIPE2 HSPA12B COL3A1 CD33 GALNT7 SERPINB1 CALCRL TERF1 FAM241A SGIP1 IFT80 CYYR1 GPR176 ARL6 ITGB3BP GOPC CLDND1 INPP1 DDX42 FOXF1 TUBA1B LAMA4 COL6A2 ATG12 ZBTB46 TIA1 SRP19 DCN SDHC HPS3 AMPH ITGB5 CAPZA3 PTPRM CD300LF FARSB OR12D3 RABGEF1 TNFAIP6 ATP10A BGN AKAP10 ACTA2 CAPZA2 MMP14 SP3 KIFAP3 PDPN TUBB3 DUT SRP54 TMEM147 TIAL1 VEZF1 REEP5 NCAPH2 GOLPH3L GOLPH3 MRPS15 CXCL5 FTL SCARF1 BCL6B FMNL1 RPL13A RAB10 GJC1 PLPP1 CLEC11A FGFR1 RGMA TMED7 SERP1 RNF2 TMEM158 PCMTD1 NTNG2 HAT1 PPP2CB ITFG1 RAP2C CMTM3 MFGE8 COL11A1 PPM1F PDE4B NRROS FHL1 LIMS1 DNAJB5 AP2M1 BAX PPP1CB TIPRL VAMP4 CEPT1 PCDH12 MRGPRF PIK3R5 CCNT2 CEBPD ATRX ZFYVE16 FGR SIGLEC5 RAB34 ELF1 TAAR2 FBXO3 TTC3 AOC3 GJA1 KPNA4 KIAA1191 HSPB8 LGALS1 DEGS1 ZFAND5 NKTR MRPL4 SULF1 IFNGR2 WDR26 TPM2 USP8 EFNB3 FANCL ARID4B MSRB3 MCAM BAZ2B PAPOLA ATP5MJ AP2S1 ADGRL2 TBL1XR1 ELOC C1QTNF6 DCK PABPC1 MSC MAGEH1 GNAI1 UBC EVC ARHGEF15 HSP90AA1 EVL STX11 OR5P2

Column: oncotarget-08-99913-s002.xlsx-Top_Hits-Gene_Symbol
Caption: genes for shRNA-mediated depletion in the fibroblast component of the fibroblast:cancer 3D model system (**Supplementary Table 1**)
Genes (35): ZBTB46 ATF6 PKD2 PPP2CB NFAM1 COL3A1 PTGIR RNF20 ARSI GPR68 ANXA3 MCM4 MAPT PEBP1 ARAF LTA4H BTBD1 JAM3 CTSK MCAM KIAA1191 WNT5A RLBP1 HK1 WNT2 EDEM3 TERF1 ITGB1BP1 ESF1 PTPN12 AEBP1 PPP1R12A ETS1 MYO1F CALCRL
